Gene lists read by software from the paper's tables and supplementary files (Rummagene). Names were converted to human gene symbols, whatever the organism studied; row order is not kept.

Genes (11): PPP2R1A, ERC2, SOCS7, SRCIN1, GALNT18, PKD1, IFNA4, TP53, MESD, ADAMTS7, AKR1A1
Column: NIHMS1537448-supplement-SI_dataset_2.xlsx-SI_Dataset_S2_MAGMA-neural-gene-Unnamed_516
Caption: of 698 manually curated gene sets with a neural theme (subdivided into eight categories) (**Supplementary Dataset 2**)

Genes (10): ZNF860, SYT7, GABRD, TP53BP2, CFAP161, DUOX2, KLF2, SLC25A12, MFHAS1, TTC12
Column: NIHMS1537448-supplement-SI_dataset_2.xlsx-SI_Dataset_S2_MAGMA-neural-gene-Unnamed_517
Caption: of 698 manually curated gene sets with a neural theme (subdivided into eight categories) (**Supplementary Dataset 2**)

Genes (11): NSDHL, CITED2, SLC28A1, TONSL, FAT1, GNB1, TP73, SLITRK5, DIPK1C, ANKK1, IL16
Column: NIHMS1537448-supplement-SI_dataset_2.xlsx-SI_Dataset_S2_MAGMA-neural-gene-Unnamed_518
Caption: of 698 manually curated gene sets with a neural theme (subdivided into eight categories) (**Supplementary Dataset 2**)

Genes (9): CSNK2A3, UNC13A, DLC1, AKAP13, CDON, DNAH17, GRIK3, ZMYM3, STARD5
Column: NIHMS1537448-supplement-SI_dataset_2.xlsx-SI_Dataset_S2_MAGMA-neural-gene-Unnamed_519
Caption: of 698 manually curated gene sets with a neural theme (subdivided into eight categories) (**Supplementary Dataset 2**)

Genes (11): AGBL1, TMC3, TRPC3, CNNM3, SHISA7, AGAP1, VCL, ZNF451, TACC3, HTR3B, PDE11A
Column: NIHMS1537448-supplement-SI_dataset_2.xlsx-SI_Dataset_S2_MAGMA-neural-gene-Unnamed_520
Caption: of 698 manually curated gene sets with a neural theme (subdivided into eight categories) (**Supplementary Dataset 2**)

Genes (10): TSHR, HTR3A, SHANK1, FST, HDLBP, DNER, UNC13C, BIN1, SAMD4B, TICRR
Column: NIHMS1537448-supplement-SI_dataset_2.xlsx-SI_Dataset_S2_MAGMA-neural-gene-Unnamed_521
Caption: of 698 manually curated gene sets with a neural theme (subdivided into eight categories) (**Supplementary Dataset 2**)

Genes (10): SEC23B, DST, GAL, HIPK3, KDM5C, TUB, AP3B2, KIF7, SLC4A2, ZBTB16
Column: NIHMS1537448-supplement-SI_dataset_2.xlsx-SI_Dataset_S2_MAGMA-neural-gene-Unnamed_522
Caption: of 698 manually curated gene sets with a neural theme (subdivided into eight categories) (**Supplementary Dataset 2**)

Genes (11): HOMER2, SHANK1, PCDHB16, TULP1, IPO5, SLC24A5, FBLN5, NNMT, APH1A, PLIN1, COL3A1
Column: NIHMS1537448-supplement-SI_dataset_2.xlsx-SI_Dataset_S2_MAGMA-neural-gene-Unnamed_523
Caption: of 698 manually curated gene sets with a neural theme (subdivided into eight categories) (**Supplementary Dataset 2**)

Genes (11): NKAIN2, ABHD12, BPTF, RBM7, ANP32B, TULP3, RAMAC, LEF1, KIAA1549L, WDR93, ADGRG5
Column: NIHMS1537448-supplement-SI_dataset_2.xlsx-SI_Dataset_S2_MAGMA-neural-gene-Unnamed_524
Caption: of 698 manually curated gene sets with a neural theme (subdivided into eight categories) (**Supplementary Dataset 2**)

Genes (9): PLD3, ATP1B1, AGPAT2, UCHL5, BRSK1, NSD2, C2orf80, C15orf40, TYR
Column: NIHMS1537448-supplement-SI_dataset_2.xlsx-SI_Dataset_S2_MAGMA-neural-gene-Unnamed_525
Caption: of 698 manually curated gene sets with a neural theme (subdivided into eight categories) (**Supplementary Dataset 2**)

Genes (11): RDH8, NGRN, REXO2, NPAS2, ARID3B, RELN, TYROBP, BTBD1, DHX8, SNX27, HSD17B7
Column: NIHMS1537448-supplement-SI_dataset_2.xlsx-SI_Dataset_S2_MAGMA-neural-gene-Unnamed_526
Caption: of 698 manually curated gene sets with a neural theme (subdivided into eight categories) (**Supplementary Dataset 2**)

Genes (11): TUBA1B, ELOVL1, BNC1, LARGE1, DYNC2LI1, POSTN, ZNF774, UBB, NXPE1, DCHS2, OR14I1
Column: NIHMS1537448-supplement-SI_dataset_2.xlsx-SI_Dataset_S2_MAGMA-neural-gene-Unnamed_527
Caption: of 698 manually curated gene sets with a neural theme (subdivided into eight categories) (**Supplementary Dataset 2**)

Genes (11): UBE3A, SH3GL3, PTPRT, ARID2, NXPE4, SLCO3A1, DNAJB6, AP3B2, ITM2B, IGF2BP1, SUFU
Column: NIHMS1537448-supplement-SI_dataset_2.xlsx-SI_Dataset_S2_MAGMA-neural-gene-Unnamed_528
Caption: of 698 manually curated gene sets with a neural theme (subdivided into eight categories) (**Supplementary Dataset 2**)

Genes (11): UCHL1, ITM2C, PRDX1, CADM1, LRP3, SYNM, FREM3, NMB, SPOCK3, WWOX, DMRT2
Column: NIHMS1537448-supplement-SI_dataset_2.xlsx-SI_Dataset_S2_MAGMA-neural-gene-Unnamed_529
Caption: of 698 manually curated gene sets with a neural theme (subdivided into eight categories) (**Supplementary Dataset 2**)

Genes (11): YWHAG, MON2, TTC23, SEC11A, ANTXR1, MYT1, EDEM2, MUC5AC, UCHL3, B3GNT2, FGFRL1
Column: NIHMS1537448-supplement-SI_dataset_2.xlsx-SI_Dataset_S2_MAGMA-neural-gene-Unnamed_530
Caption: of 698 manually curated gene sets with a neural theme (subdivided into eight categories) (**Supplementary Dataset 2**)

Genes (11): BUD13, NTNG2, DDAH1, UCN, EPPK1, DLL3, SEC16A, CYCS, ZNF592, SPATA13, LRRC28
Column: NIHMS1537448-supplement-SI_dataset_2.xlsx-SI_Dataset_S2_MAGMA-neural-gene-Unnamed_531
Caption: of 698 manually curated gene sets with a neural theme (subdivided into eight categories) (**Supplementary Dataset 2**)

Genes (11): UGT8, WNT4, TRAK1, RAI1, ABR, ZPR1, ELAVL3, MRPL46, NHSL1, TEKT5, COLEC12
Column: NIHMS1537448-supplement-SI_dataset_2.xlsx-SI_Dataset_S2_MAGMA-neural-gene-Unnamed_532
Caption: of 698 manually curated gene sets with a neural theme (subdivided into eight categories) (**Supplementary Dataset 2**)

Genes (11): HYDIN, OR8H1, TCP11L2, ANXA5, USH2A, TRAF3IP2, RHCG, APOA5, SPEN, SLC35F1, CACNA1H
Column: NIHMS1537448-supplement-SI_dataset_2.xlsx-SI_Dataset_S2_MAGMA-neural-gene-Unnamed_533
Caption: of 698 manually curated gene sets with a neural theme (subdivided into eight categories) (**Supplementary Dataset 2**)

Genes (11): LMBR1, SCN8A, NDE1, IFT140, CLRN1, PAFAH1B2, TPSG1, CC2D1A, CRTC3, SDCCAG8, TAOK1
Column: NIHMS1537448-supplement-SI_dataset_2.xlsx-SI_Dataset_S2_MAGMA-neural-gene-Unnamed_534
Caption: of 698 manually curated gene sets with a neural theme (subdivided into eight categories) (**Supplementary Dataset 2**)

Genes (11): BCOR, SLC12A5, RPS19, BAIAP3, SIDT2, FURIN, EPHA2, UTRN, FAM163B, FRS2, AHNAK2
Column: NIHMS1537448-supplement-SI_dataset_2.xlsx-SI_Dataset_S2_MAGMA-neural-gene-Unnamed_535
Caption: of 698 manually curated gene sets with a neural theme (subdivided into eight categories) (**Supplementary Dataset 2**)

Genes (11): TSR3, TAGLN, ULK4, LIAT1, VCP, SLC6A17, SCARB2, NR2F2, RERE, EDAR, HK1
Column: NIHMS1537448-supplement-SI_dataset_2.xlsx-SI_Dataset_S2_MAGMA-neural-gene-Unnamed_536
Caption: of 698 manually curated gene sets with a neural theme (subdivided into eight categories) (**Supplementary Dataset 2**)

Genes (11): ATP1A3, PCDH7, GNPTG, EHD1, MYO18A, ERCC4, RNF214, PSEN1, ADGRA1, FEZF2, VEGFA
Column: NIHMS1537448-supplement-SI_dataset_2.xlsx-SI_Dataset_S2_MAGMA-neural-gene-Unnamed_537
Caption: of 698 manually curated gene sets with a neural theme (subdivided into eight categories) (**Supplementary Dataset 2**)

Genes (11): PACS1, UQCC4, SLC27A4, ITGB3, VEGFB, RRN3, OPALIN, CRTAC1, BACE1, GRK2, ARFGEF3
Column: NIHMS1537448-supplement-SI_dataset_2.xlsx-SI_Dataset_S2_MAGMA-neural-gene-Unnamed_538
Caption: of 698 manually curated gene sets with a neural theme (subdivided into eight categories) (**Supplementary Dataset 2**)

Genes (11): LHFPL5, SORBS2, HSPA12A, VIM, DCUN1D3, LIAS, TELO2, CEP164, MYO18B, EIF3G, SMPD3
Column: NIHMS1537448-supplement-SI_dataset_2.xlsx-SI_Dataset_S2_MAGMA-neural-gene-Unnamed_539
Caption: of 698 manually curated gene sets with a neural theme (subdivided into eight categories) (**Supplementary Dataset 2**)

Genes (11): CDIP1, RNPS1, GABRB3, NRGN, PLXNA3, VAX1, MBP, BMERB1, DSCAML1, CS, VLDLR
Column: NIHMS1537448-supplement-SI_dataset_2.xlsx-SI_Dataset_S2_MAGMA-neural-gene-Unnamed_540
Caption: of 698 manually curated gene sets with a neural theme (subdivided into eight categories) (**Supplementary Dataset 2**)

Genes (11): KIF3A, FXYD2, TEKT1, CLCN1, CNTN1, ELOVL2, RPTOR, EIF4H, MARF1, SCNN1G, POMGNT1
Column: NIHMS1537448-supplement-SI_dataset_2.xlsx-SI_Dataset_S2_MAGMA-neural-gene-Unnamed_541
Caption: of 698 manually curated gene sets with a neural theme (subdivided into eight categories) (**Supplementary Dataset 2**)

Genes (11): ACTA2, DLGAP2, ZIC2, KAT7, AP1B1, SOBP, FXYD6-FXYD2, NDE1, AMBRA1, SCNN1B, PCDHB4
Column: NIHMS1537448-supplement-SI_dataset_2.xlsx-SI_Dataset_S2_MAGMA-neural-gene-Unnamed_542
Caption: of 698 manually curated gene sets with a neural theme (subdivided into eight categories) (**Supplementary Dataset 2**)

Genes (11): DCTN5, AMPH, FXYD6, CHD7, CEP350, MYH11, AFF3, ZNF24, ZNF530, CACNA1E, GLMN
Column: NIHMS1537448-supplement-SI_dataset_2.xlsx-SI_Dataset_S2_MAGMA-neural-gene-Unnamed_543
Caption: of 698 manually curated gene sets with a neural theme (subdivided into eight categories) (**Supplementary Dataset 2**)

Genes (11): SON, PSIP1, TATDN2, SLC30A3, VAC14, CEP20, ATP1A2, FHIP1B, TMPRSS13, PLK1, GRIN3A
Column: NIHMS1537448-supplement-SI_dataset_2.xlsx-SI_Dataset_S2_MAGMA-neural-gene-Unnamed_544
Caption: of 698 manually curated gene sets with a neural theme (subdivided into eight categories) (**Supplementary Dataset 2**)

Genes (11): AKAP13, CCDC88A, IL10RA, KIF5B, HMGXB3, TNRC6A, ZNF532, BRINP2, ABCC1, ARAP2, MAP3K12
Column: NIHMS1537448-supplement-SI_dataset_2.xlsx-SI_Dataset_S2_MAGMA-neural-gene-Unnamed_545
Caption: of 698 manually curated gene sets with a neural theme (subdivided into eight categories) (**Supplementary Dataset 2**)

Genes (11): ARL6IP1, CTNNA1, GRM3, SCN2B, ENAH, HPS5, PCNT, ATP6V0A1, NUPR1, RPS6KA3, LRP8
Column: NIHMS1537448-supplement-SI_dataset_2.xlsx-SI_Dataset_S2_MAGMA-neural-gene-Unnamed_546
Caption: of 698 manually curated gene sets with a neural theme (subdivided into eight categories) (**Supplementary Dataset 2**)

Genes (11): ITGA11, TUBA1A, PRR14, KMT2E, CDK5RAP2, JAML, CD163, PNMA5, DYNAP, SMG1, ACO2
Column: NIHMS1537448-supplement-SI_dataset_2.xlsx-SI_Dataset_S2_MAGMA-neural-gene-Unnamed_547
Caption: of 698 manually curated gene sets with a neural theme (subdivided into eight categories) (**Supplementary Dataset 2**)

Genes (11): MTF2, OR4C46, PARD3, MPZL3, ADAM33, TMC7, POU3F3, PAX8, PTPRG, RNF40, VDAC2
Column: NIHMS1537448-supplement-SI_dataset_2.xlsx-SI_Dataset_S2_MAGMA-neural-gene-Unnamed_548
Caption: of 698 manually curated gene sets with a neural theme (subdivided into eight categories) (**Supplementary Dataset 2**)

Genes (11): IRF2BPL, MFAP3L, SETD1A, TMC5, MPZL2, CHSY1, SYNGAP1, PRDM8, ZNF536, CXCR4, RELN
Column: NIHMS1537448-supplement-SI_dataset_2.xlsx-SI_Dataset_S2_MAGMA-neural-gene-Unnamed_549
Caption: of 698 manually curated gene sets with a neural theme (subdivided into eight categories) (**Supplementary Dataset 2**)

Genes (11): DKK1, EPM2A, SOAT1, ANK2, SPRN, IQCK, CTNNBIP1, PRSS36, ZBTB41, CHD6, CD3E
Column: NIHMS1537448-supplement-SI_dataset_2.xlsx-SI_Dataset_S2_MAGMA-neural-gene-Unnamed_550
Caption: of 698 manually curated gene sets with a neural theme (subdivided into eight categories) (**Supplementary Dataset 2**)

Genes (11): CREBBP, PLPP4, ATP2B4, PDS5B, CTBP1, ARPC3, SLC17A6, NR4A3, SSBP3, CD3D, ACSM3
Column: NIHMS1537448-supplement-SI_dataset_2.xlsx-SI_Dataset_S2_MAGMA-neural-gene-Unnamed_551
Caption: of 698 manually curated gene sets with a neural theme (subdivided into eight categories) (**Supplementary Dataset 2**)

Genes (11): VANGL2, GNPAT, ACSM1, RIPPLY2, CD3G, NCOA6, STAM, ANK2, VAMP2, SGSM2, HEATR3
Column: NIHMS1537448-supplement-SI_dataset_2.xlsx-SI_Dataset_S2_MAGMA-neural-gene-Unnamed_552
Caption: of 698 manually curated gene sets with a neural theme (subdivided into eight categories) (**Supplementary Dataset 2**)

Genes (10): TENT4B, RABL6, GAN, ERI2, SLC22A17, SEMA6A, CBR4, CAPZB, ATP5MG, ZNF423
Column: NIHMS1537448-supplement-SI_dataset_2.xlsx-SI_Dataset_S2_MAGMA-neural-gene-Unnamed_553
Caption: of 698 manually curated gene sets with a neural theme (subdivided into eight categories) (**Supplementary Dataset 2**)

Genes (10): PLXND1, IPO5, TCEAL5, PCDH10, SND1, ANK3, MKKS, ADCY7, SV2A, ARCN1
Column: NIHMS1537448-supplement-SI_dataset_2.xlsx-SI_Dataset_S2_MAGMA-neural-gene-Unnamed_554
Caption: of 698 manually curated gene sets with a neural theme (subdivided into eight categories) (**Supplementary Dataset 2**)

Genes (11): CHD9, ANO5, SLC35D1, TCEAL6, TUBB2B, ARHGAP20, SPTBN4, CRYM, SYN3, PHLDB1, ITPR1
Column: NIHMS1537448-supplement-SI_dataset_2.xlsx-SI_Dataset_S2_MAGMA-neural-gene-Unnamed_555
Caption: of 698 manually curated gene sets with a neural theme (subdivided into eight categories) (**Supplementary Dataset 2**)

Genes (11): COLQ, ATF7IP, TMEM235, RBL2, MTCH2, DDX6, PTBP2, MAPK8, RAB43, UQCRC2, JMJD6
Column: NIHMS1537448-supplement-SI_dataset_2.xlsx-SI_Dataset_S2_MAGMA-neural-gene-Unnamed_556
Caption: of 698 manually curated gene sets with a neural theme (subdivided into eight categories) (**Supplementary Dataset 2**)

Genes (11): GNAS, CXCR5, DHX30, MMP2, BTBD17, JCAD, OVOL2, FZD4, VWA3A, DNAH1, PLCB1
Column: NIHMS1537448-supplement-SI_dataset_2.xlsx-SI_Dataset_S2_MAGMA-neural-gene-Unnamed_557
Caption: of 698 manually curated gene sets with a neural theme (subdivided into eight categories) (**Supplementary Dataset 2**)

Genes (11): EEF2K, REV3L, PLA2G6, BCL9L, TSPYL5, NALF1, PDS5A, DLGAP3, LDHB, PRELID3B, MT4
Column: NIHMS1537448-supplement-SI_dataset_2.xlsx-SI_Dataset_S2_MAGMA-neural-gene-Unnamed_558
Caption: of 698 manually curated gene sets with a neural theme (subdivided into eight categories) (**Supplementary Dataset 2**)

Genes (11): DISP3, SLC4A8, UPK2, SPARCL1, LVRN, CACNG8, NUP93, SNAP25, POLR3E, ASH1L, ATMIN
Column: NIHMS1537448-supplement-SI_dataset_2.xlsx-SI_Dataset_S2_MAGMA-neural-gene-Unnamed_559
Caption: of 698 manually curated gene sets with a neural theme (subdivided into eight categories) (**Supplementary Dataset 2**)

Genes (11): HERPUD1, TEDC2, AP2A2, SATB2, RAPGEF4, NOTCH3, FOXR1, SPOUT1, BCAR3, MOG, PROK2
Column: NIHMS1537448-supplement-SI_dataset_2.xlsx-SI_Dataset_S2_MAGMA-neural-gene-Unnamed_560
Caption: of 698 manually curated gene sets with a neural theme (subdivided into eight categories) (**Supplementary Dataset 2**)

Genes (10): GALNT9, CENATAC, RPGRIP1L, IPO4, DNAH9, PNMA8B, SRRM2, BCAN, CNTNAP1, CPNE2
Column: NIHMS1537448-supplement-SI_dataset_2.xlsx-SI_Dataset_S2_MAGMA-neural-gene-Unnamed_561
Caption: of 698 manually curated gene sets with a neural theme (subdivided into eight categories) (**Supplementary Dataset 2**)

Genes (11): TIPIN, MBD5, STEEP1, PSME3IP1, NCSTN, PCDHA5, RPS25, GNPAT, DLGAP3, FAM234A, ESCO2
Column: NIHMS1537448-supplement-SI_dataset_2.xlsx-SI_Dataset_S2_MAGMA-neural-gene-Unnamed_562
Caption: of 698 manually curated gene sets with a neural theme (subdivided into eight categories) (**Supplementary Dataset 2**)

Genes (11): COL6A2, ATRN, ELFN2, TRAPPC4, SULT1A2, TMEM278, SIK3, ARL2BP, ASB14, NEUROG2, HSPA5
Column: NIHMS1537448-supplement-SI_dataset_2.xlsx-SI_Dataset_S2_MAGMA-neural-gene-Unnamed_563
Caption: of 698 manually curated gene sets with a neural theme (subdivided into eight categories) (**Supplementary Dataset 2**)

Genes (11): SEMA7A, NPAS3, OLIG2, ATP2B1, ZP4, SIRT1, PHLDB1, TCTN2, DOK4, TUFM, SLC37A4
Column: NIHMS1537448-supplement-SI_dataset_2.xlsx-SI_Dataset_S2_MAGMA-neural-gene-Unnamed_564
Caption: of 698 manually curated gene sets with a neural theme (subdivided into eight categories) (**Supplementary Dataset 2**)

Genes (11): SH2B1, PRSS12, HYOU1, PTPRD, DRC7, LHX5, SLC7A7, SYT3, BRD4, HTR7, CAMK2D
Column: NIHMS1537448-supplement-SI_dataset_2.xlsx-SI_Dataset_S2_MAGMA-neural-gene-Unnamed_565
Caption: of 698 manually curated gene sets with a neural theme (subdivided into eight categories) (**Supplementary Dataset 2**)

Genes (11): ATP2A1, KAT6B, MLST8, VPS11, KATNB1, ATP6V1G2, EEF1G, CNTNAP1, PAOX, RASGRP1, SLC12A6
Column: NIHMS1537448-supplement-SI_dataset_2.xlsx-SI_Dataset_S2_MAGMA-neural-gene-Unnamed_566
Caption: of 698 manually curated gene sets with a neural theme (subdivided into eight categories) (**Supplementary Dataset 2**)

Genes (11): DPAGT1, SGIP1, SSBP3, CFAP263, SULF2, NPTXR, EBF2, UBE2QL1, RABEP2, ITGA8, TRIM3
Column: NIHMS1537448-supplement-SI_dataset_2.xlsx-SI_Dataset_S2_MAGMA-neural-gene-Unnamed_567
Caption: of 698 manually curated gene sets with a neural theme (subdivided into eight categories) (**Supplementary Dataset 2**)

Genes (9): C2CD2L, PPARGC1A, RAB35, GCM1, CDH11, CD19, FBXL18, CIAO1, HECTD1
Column: NIHMS1537448-supplement-SI_dataset_2.xlsx-SI_Dataset_S2_MAGMA-neural-gene-Unnamed_568
Caption: of 698 manually curated gene sets with a neural theme (subdivided into eight categories) (**Supplementary Dataset 2**)

Genes (11): MADD, HSD3B1, PRKCG, NIPBL, NFATC2IP, SLITRK2, HINFP, FBXL19, PINK1, NR2F1, CDH5
Column: NIHMS1537448-supplement-SI_dataset_2.xlsx-SI_Dataset_S2_MAGMA-neural-gene-Unnamed_569
Caption: of 698 manually curated gene sets with a neural theme (subdivided into eight categories) (**Supplementary Dataset 2**)

Genes (11): SPNS1, ABI3BP, ABCG4, IRS2, TEX15, DPCD, MARCKSL1, HSP90AB1, NPTXR, TK2, KLF7
Column: NIHMS1537448-supplement-SI_dataset_2.xlsx-SI_Dataset_S2_MAGMA-neural-gene-Unnamed_570
Caption: of 698 manually curated gene sets with a neural theme (subdivided into eight categories) (**Supplementary Dataset 2**)

Genes (10): CADPS, NLRX1, AKT1, AADACL2, LAT, HEPN1, ARHGEF2, ZNF521, CDH16, LYNX1
Column: NIHMS1537448-supplement-SI_dataset_2.xlsx-SI_Dataset_S2_MAGMA-neural-gene-Unnamed_571
Caption: of 698 manually curated gene sets with a neural theme (subdivided into eight categories) (**Supplementary Dataset 2**)

Genes (11): QPRT, ST20-MTHFS, UNC5C, PHAF1, LPIN2, IER2, NHERF4, NIPSNAP2, FXYD7, MBOAT7, SOSTDC1
Column: NIHMS1537448-supplement-SI_dataset_2.xlsx-SI_Dataset_S2_MAGMA-neural-gene-Unnamed_572
Caption: of 698 manually curated gene sets with a neural theme (subdivided into eight categories) (**Supplementary Dataset 2**)

Genes (11): UBAP2L, DCHS1, DRC12, NDUFB6, FKRP, KIF22, CERS1, MYBPHL, OR52E6, HSF4, NECTIN3
Column: NIHMS1537448-supplement-SI_dataset_2.xlsx-SI_Dataset_S2_MAGMA-neural-gene-Unnamed_573
Caption: of 698 manually curated gene sets with a neural theme (subdivided into eight categories) (**Supplementary Dataset 2**)

Genes (11): CBL, ATP5ME, EXOC3L1, TMEM233, CDX2, RTN3, ADGRA2, NCOA1, AK9, TCTN1, PAGR1
Column: NIHMS1537448-supplement-SI_dataset_2.xlsx-SI_Dataset_S2_MAGMA-neural-gene-Unnamed_574
Caption: of 698 manually curated gene sets with a neural theme (subdivided into eight categories) (**Supplementary Dataset 2**)

Genes (11): E2F4, MCPH1, RNF26, TIPARP, NEB, NUMB, PAGR1, PIRT, TMEM151B, ST3GAL3, GNL1
Column: NIHMS1537448-supplement-SI_dataset_2.xlsx-SI_Dataset_S2_MAGMA-neural-gene-Unnamed_575
Caption: of 698 manually curated gene sets with a neural theme (subdivided into eight categories) (**Supplementary Dataset 2**)

Genes (11): RASSF5, B4GALT2, TMEM229A, LRRC36, MVP, THY1, OXCT1, LRIG1, TTC21B, TCF20, ST3GAL6
Column: NIHMS1537448-supplement-SI_dataset_2.xlsx-SI_Dataset_S2_MAGMA-neural-gene-Unnamed_576
Caption: of 698 manually curated gene sets with a neural theme (subdivided into eight categories) (**Supplementary Dataset 2**)

Genes (11): PAFAH1B2, TPPP3, CLEC2L, FBXO41, TAGLN3, GLCE, CTSF, TRIM29, FADS2, CDIPT, SPEF2
Column: NIHMS1537448-supplement-SI_dataset_2.xlsx-SI_Dataset_S2_MAGMA-neural-gene-Unnamed_577
Caption: of 698 manually curated gene sets with a neural theme (subdivided into eight categories) (**Supplementary Dataset 2**)

Genes (11): SEZ6L2, PNMA2, ABCA12, OAF, TOMM70, NAPA, PGAP1, TRPC4AP, MYH10, SLC6A17, HSD11B2
Column: NIHMS1537448-supplement-SI_dataset_2.xlsx-SI_Dataset_S2_MAGMA-neural-gene-Unnamed_578
Caption: of 698 manually curated gene sets with a neural theme (subdivided into eight categories) (**Supplementary Dataset 2**)

Genes (11): PEX11B, INTS6, CARMIL2, ATP6V0A1, GPM6A, FUZ, ASPHD1, PCDHGC5, BCHE, POU2F3, IFT172
Column: NIHMS1537448-supplement-SI_dataset_2.xlsx-SI_Dataset_S2_MAGMA-neural-gene-Unnamed_579
Caption: of 698 manually curated gene sets with a neural theme (subdivided into eight categories) (**Supplementary Dataset 2**)

Genes (11): CENPT, LATS2, PPP2R5B, ATP2B3, TLCD5, CORT, FGF17, CDH5, SCUBE1, KCTD13, ACSL4
Column: NIHMS1537448-supplement-SI_dataset_2.xlsx-SI_Dataset_S2_MAGMA-neural-gene-Unnamed_580
Caption: of 698 manually curated gene sets with a neural theme (subdivided into eight categories) (**Supplementary Dataset 2**)

Genes (10): DYNLRB1, ACSL5, COL18A1, TMEFF1, NR3C2, TMEM219, XPO7, NRP2, NUTF2, NPHP3
Column: NIHMS1537448-supplement-SI_dataset_2.xlsx-SI_Dataset_S2_MAGMA-neural-gene-Unnamed_581
Caption: of 698 manually curated gene sets with a neural theme (subdivided into eight categories) (**Supplementary Dataset 2**)

Genes (11): NRP1, EDC4, EPYC, OR51E2, TMEM132A, ERP44, FAM234A, GRIK4, ATP2C1, KBTBD11, PCDHGC4
Column: NIHMS1537448-supplement-SI_dataset_2.xlsx-SI_Dataset_S2_MAGMA-neural-gene-Unnamed_582
Caption: of 698 manually curated gene sets with a neural theme (subdivided into eight categories) (**Supplementary Dataset 2**)

Genes (11): B9D1, SLC7A6, SPIRE1, ACRBP, SYNGAP1, TBCEL, NDEL1, TAOK2, PCP4L1, KCNH6, MBP
Column: NIHMS1537448-supplement-SI_dataset_2.xlsx-SI_Dataset_S2_MAGMA-neural-gene-Unnamed_583
Caption: of 698 manually curated gene sets with a neural theme (subdivided into eight categories) (**Supplementary Dataset 2**)

Genes (11): PRKCA, HIRIP3, PROM1, STK36, TECTA, CADPS, TCF7L1, ZNF426, SLC7A6OS, SEZ6L2, HS3ST5
Column: NIHMS1537448-supplement-SI_dataset_2.xlsx-SI_Dataset_S2_MAGMA-neural-gene-Unnamed_584
Caption: of 698 manually curated gene sets with a neural theme (subdivided into eight categories) (**Supplementary Dataset 2**)

Genes (11): MICAL2, RPL5, ARL6, DCTN2, KCNT1, CDK5R1, PRMT7, INO80E, SMIM18, SALL3, DAG1
Column: NIHMS1537448-supplement-SI_dataset_2.xlsx-SI_Dataset_S2_MAGMA-neural-gene-Unnamed_585
Caption: of 698 manually curated gene sets with a neural theme (subdivided into eight categories) (**Supplementary Dataset 2**)

Genes (11): SC5D, SULT1B1, SF3B3, PCDHGB1, C3, SYNJ2, AGAP3, DOC2A, PPP1R12A, POMK, SLC39A1
Column: NIHMS1537448-supplement-SI_dataset_2.xlsx-SI_Dataset_S2_MAGMA-neural-gene-Unnamed_586
Caption: of 698 manually curated gene sets with a neural theme (subdivided into eight categories) (**Supplementary Dataset 2**)

Genes (11): TMEM219, RPS6KA6, EIF2B5, UBASH3B, TMEM179, SLX4, AFDN, AP1G1, POU3F4, CUX1, FIMP1
Column: NIHMS1537448-supplement-SI_dataset_2.xlsx-SI_Dataset_S2_MAGMA-neural-gene-Unnamed_587
Caption: of 698 manually curated gene sets with a neural theme (subdivided into eight categories) (**Supplementary Dataset 2**)

Genes (11): ATP5F1D, CECR2, ARHGEF38, ARHGAP23, TLCD3B, SGCE, PTK7, MPRIP, KISS1R, TMEM178B, JHY
Column: NIHMS1537448-supplement-SI_dataset_2.xlsx-SI_Dataset_S2_MAGMA-neural-gene-Unnamed_588
Caption: of 698 manually curated gene sets with a neural theme (subdivided into eight categories) (**Supplementary Dataset 2**)

Genes (10): GNAZ, ALDOA, BSX, HERC1, DICER1, DCAF4, FLCN, AGO1, OSTM1, PPP1R9B
Column: NIHMS1537448-supplement-SI_dataset_2.xlsx-SI_Dataset_S2_MAGMA-neural-gene-Unnamed_589
Caption: of 698 manually curated gene sets with a neural theme (subdivided into eight categories) (**Supplementary Dataset 2**)

Genes (10): HSPA8, FLVCR1, BSN, SPRED1, NUP42, PPP4C, LMNB2, AP2B1, DCAF5, COPS3
Column: NIHMS1537448-supplement-SI_dataset_2.xlsx-SI_Dataset_S2_MAGMA-neural-gene-Unnamed_590
Caption: of 698 manually curated gene sets with a neural theme (subdivided into eight categories) (**Supplementary Dataset 2**)

Genes (10): PHOX2B, CLMP, TBX6, SETD2, PEMT, MAGT1, CLTC, DISP1, CYP4F12, TOGARAM1
Column: NIHMS1537448-supplement-SI_dataset_2.xlsx-SI_Dataset_S2_MAGMA-neural-gene-Unnamed_591
Caption: of 698 manually curated gene sets with a neural theme (subdivided into eight categories) (**Supplementary Dataset 2**)

Genes (10): SPATA22, UBR2, GRAMD1B, ANKRD11, ASPNAT, SREBF1, DYNLL2, YPEL3, MBD4, ATCAY
Column: NIHMS1537448-supplement-SI_dataset_2.xlsx-SI_Dataset_S2_MAGMA-neural-gene-Unnamed_592
Caption: of 698 manually curated gene sets with a neural theme (subdivided into eight categories) (**Supplementary Dataset 2**)

Genes (10): PYCARD, UHRF1, PLOD3, WASF1, GPAM, SCN3B, TOM1L2, SHANK3, MYO1D, GDPD3
Column: NIHMS1537448-supplement-SI_dataset_2.xlsx-SI_Dataset_S2_MAGMA-neural-gene-Unnamed_593
Caption: of 698 manually curated gene sets with a neural theme (subdivided into eight categories) (**Supplementary Dataset 2**)

Genes (10): ZNF202, ZIC5, CA10, NME7, MYO6, MAPK3, KALRN, YWHAG, UBN2, DRC3
Column: NIHMS1537448-supplement-SI_dataset_2.xlsx-SI_Dataset_S2_MAGMA-neural-gene-Unnamed_594
Caption: of 698 manually curated gene sets with a neural theme (subdivided into eight categories) (**Supplementary Dataset 2**)

Genes (10): UBR3, MED16, CORO1A, SCHIP1, ARTN, KLC1, LHX4, ATPAF2, ITSN1, OR6X1
Column: NIHMS1537448-supplement-SI_dataset_2.xlsx-SI_Dataset_S2_MAGMA-neural-gene-Unnamed_595
Caption: of 698 manually curated gene sets with a neural theme (subdivided into eight categories) (**Supplementary Dataset 2**)

Genes (10): MMP25, PCBP2, OR6M1, SLC39A2, GID4, NAV2, CLDN9, PLXNA4, MDC1, NRXN1
Column: NIHMS1537448-supplement-SI_dataset_2.xlsx-SI_Dataset_S2_MAGMA-neural-gene-Unnamed_596
Caption: of 698 manually curated gene sets with a neural theme (subdivided into eight categories) (**Supplementary Dataset 2**)

Genes (10): SYTL4, FAM171B, USP14, STX4, CSTF2T, RAX, DRG2, EXOC2, SH3TC2, TMEM225
Column: NIHMS1537448-supplement-SI_dataset_2.xlsx-SI_Dataset_S2_MAGMA-neural-gene-Unnamed_597
Caption: of 698 manually curated gene sets with a neural theme (subdivided into eight categories) (**Supplementary Dataset 2**)

Genes (10): OR4D5, PABPC1, OPN4, SPAG9, ARFGEF1, AIFM1, SOCS7, PRAMEF12, IL32, MYO15A
Column: NIHMS1537448-supplement-SI_dataset_2.xlsx-SI_Dataset_S2_MAGMA-neural-gene-Unnamed_598
Caption: of 698 manually curated gene sets with a neural theme (subdivided into eight categories) (**Supplementary Dataset 2**)

Genes (10): CHST11, EFHC1, TOP3A, TPPP, L1CAM, ITGAM, KCNQ4, PAX5, OR6T1, ASAH2
Column: NIHMS1537448-supplement-SI_dataset_2.xlsx-SI_Dataset_S2_MAGMA-neural-gene-Unnamed_599
Caption: of 698 manually curated gene sets with a neural theme (subdivided into eight categories) (**Supplementary Dataset 2**)

Genes (10): ARHGAP33, CDON, PKP4, XKR6, OR10S1, DICER1, SLC6A5, ARMC5, DEPDC7, KSR1
Column: NIHMS1537448-supplement-SI_dataset_2.xlsx-SI_Dataset_S2_MAGMA-neural-gene-Unnamed_600
Caption: of 698 manually curated gene sets with a neural theme (subdivided into eight categories) (**Supplementary Dataset 2**)

Genes (10): FOXP3, TGFB1I1, ADPRS, OR10G4, DCLK1, NLK, GDI1, JAK1, SQLE, TPH2
Column: NIHMS1537448-supplement-SI_dataset_2.xlsx-SI_Dataset_S2_MAGMA-neural-gene-Unnamed_601
Caption: of 698 manually curated gene sets with a neural theme (subdivided into eight categories) (**Supplementary Dataset 2**)

Genes (10): TBX22, ATP6V1B2, AK7, GPHN, OR10G9, VTN, LRAT, ANKRD22, TTN, ARHGDIG
Column: NIHMS1537448-supplement-SI_dataset_2.xlsx-SI_Dataset_S2_MAGMA-neural-gene-Unnamed_602
Caption: of 698 manually curated gene sets with a neural theme (subdivided into eight categories) (**Supplementary Dataset 2**)

Genes (10): XKR9, OR10G7, ZNF200, MTMR2, MED31, DLG5, GRIN1, SLC13A2, PROKR2, TMEM8B
Column: NIHMS1537448-supplement-SI_dataset_2.xlsx-SI_Dataset_S2_MAGMA-neural-gene-Unnamed_603
Caption: of 698 manually curated gene sets with a neural theme (subdivided into eight categories) (**Supplementary Dataset 2**)

Genes (10): VWA5A, SUPT6H, APH1A, MEFV, NFIC, NAV2, EXOC8, NOG, CERK, TRIM71
Column: NIHMS1537448-supplement-SI_dataset_2.xlsx-SI_Dataset_S2_MAGMA-neural-gene-Unnamed_604
Caption: of 698 manually curated gene sets with a neural theme (subdivided into eight categories) (**Supplementary Dataset 2**)

Paper: PMC6778520 (part 16 of 22)
